Paper: PMC10151740
Gene lists read by software from the paper's tables and supplementary files (Rummagene). Names were converted to human gene symbols, whatever the organism studied; row order is not kept.

Column: fnins-17-1145307.nxml--Target
Caption: expressed after pairwise alignments of the control, mTBI, and sTBI groups (Figure 6E and **Table 7**)  Target genes of miR206NR1H3NUP50NFAT5ZBED3STX6GJA1FRS2PPIBSptlc3
Genes (9): FRS2, GJA1, NFAT5, NR1H3, NUP50, PPIB, SPTLC3, STX6, ZBED3

Column: fnins-17-1145307.nxml--Unnamed_2
Caption: expressed after pairwise alignments of the control, mTBI, and sTBI groups (Figure 6E and **Table 7**)  Target genes of miR206NR1H3NUP50NFAT5ZBED3STX6GJA1FRS2PPIBSptlc3
Genes (8): FRS2, GJA1, NFAT5, NR1H3, NUP50, PPIB, STX6, ZBED3
